Source: Rummagene, which extracts columns of genes from supplementary tables. Genes are given as human symbols even where the study used another organism, and not in the table's order.

Genes (14): ERBB2, CDKN2A, MET, STK11, BRAF, PIK3CA, RB1, AMER1, KRAS, EGFR, KEAP1, NOTCH1, NFE2L2, NRAS
Column: oncotarget-07-29761-s002.xlsx-Tabelle1-gene2

Genes (7): CDKN2A, EGFR, PDGFRA, STK11, BRAF, KEAP1, CBL
Column: oncotarget-07-29761-s002.xlsx-Tabelle1-gene3

Genes (5): CBL, SOX2, KEAP1, SMARCA4, AMER1
Column: oncotarget-07-29761-s002.xlsx-Tabelle1-gene4

Paper: PMC5045431
